Paper: PMC8591064
Source: Rummagene, which extracts columns of genes from supplementary tables. Genes are given as human symbols even where the study used another organism, and not in the table's order.

Column: DataSheet1.docx-0-ACO1
Caption: Click here for additional data file
Genes (15): ALAS1, ACO2, ADK, ALDH1B1, ALAD, ALDH1A2, ALDH3A1, ALDH1A3, ALDH2, ADH1A, ACSL1, ADH7, ALDH3A2, ALAS2, ALDH1A1

Column: DataSheet1.docx-0-ALDH7A1
Caption: Click here for additional data file
Genes (15): ASS1, ALDH9A1, COX5B, COX4I1, DLST, DLD, COX6B1, COX6A1, CHAT, DDC, COX6A2, ALOX5, BACE1, COX6C, APRT

Column: DataSheet1.docx-0-DPYD
Caption: Click here for additional data file
Genes (15): GGT1, HDC, FBP2, GAD2, GNE, G6PC1, GPD2, DTYMK, GPAM, HK1, G6PC2, F2, FBP1, G6PD, GAD1

Column: DataSheet1.docx-0-HK2
Caption: Click here for additional data file
Genes (15): MYLK2, HMGCR, IMPDH2, HMGCS1, HSD17B6, MYLK, HK3, IMPDH1, HSD3B1, MYLK3, HMGCS2, LPCAT2, LTA4H, LTC4S, HSD3B2

Column: DataSheet1.docx-0-NAT1
Caption: Click here for additional data file
Genes (15): PKLR, OGDHL, PCK2, PTGS1, PKM, PYGB, NAT2, OGDH, PLAU, PLAT, PTGS2, PIK3C3, PCK1, PYGL, PAH

Column: DataSheet1.docx-0-PYGM
Caption: Click here for additional data file
Genes (15): SAT1, SCD, SPTLC1, SOAT2, RRM2B, RRM2, SPTLC2, SCD5, TAT, RRM1, SQLE, STS, REN, SOAT1, RDH5

Column: DataSheet1.docx-0-TK1
Caption: Click here for additional data file
Genes (10): TYR, UCK2, UCK1, TYMP, TPH1, UCKL1, XDH, TPH2, UGDH, UGT2B4
